Paper: PMC9649307
Gene lists read by software from the paper's tables and supplementary files (Rummagene). Names were converted to human gene symbols, whatever the organism studied; row order is not kept.

Column: 2974126.f1.docx-0-ALDOA
Caption: Table S1: 26 hypoxia-related genes. Figure S1(a–c): the differential expression of CA9, PGK1, and SDC1 in tumor and paracancerous samples  Click here for additional data file
Genes (24): ANGPTL4 ANLN BNC1 CA9 CDKN3 COL4A6 DCBLD1 ENO1 FOSL1 GNAI1 HILPDA KCTD11 KRT17 LDHA MRPS17 P4HA1 PGAM1 PGK1 SACK1B SDC1 SLC16A1 SLC2A1 TPI1 VEGFA
